Paper: PMC10888025
Gene lists read by software from the paper's tables and supplementary files (Rummagene). Names were converted to human gene symbols, whatever the organism studied; row order is not kept.

Column: foods-13-00612.nxml-Table_1-Target
Genes (16): BCL2, MMP9, PTGS2, RELA, MMP2, SLC6A3, BAX, SLC6A2, PPARG, ADRB2, JUN, ESR1, CASP9, SLC6A4, CASP3, ACHE
